Source: Rummagene, which extracts columns of genes from supplementary tables. Genes are given as human symbols even where the study used another organism, and not in the table's order.

Genes (2044): AAAS, AAGAB, AAK1, AATF, ABCC3, ABCC5, ABCF1, ABI1, ABI2, ABL1, ABL2, ABLIM1, ABLIM3, ABRAXAS1, ACACA, ACAP2, ACBD3, ACIN1, ACLY, ACOX1, ACSS2, ADAM17, ADAM9, ADAR, ADD1, ADD3, ADGRG1, ADGRG6, ADNP, AEBP2, AFAP1, AFAP1L2, AFDN, AFF4, AGAP3, AGFG1, AHCTF1, AHDC1, AHNAK, AHNAK2, AJUBA, AKAP1, AKAP10, AKAP11, AKAP12, AKAP13, AKAP5, AKAP6, AKAP9, AKIRIN2, AKR1B1, AKT1, AKT1S1, AKTIP, ALKBH5, ALS2, AMFR, AMOTL1, AMOTL2, AMPD2, ANAPC1, ANAPC2, ANAPC4, ANK1, ANK3, ANKHD1, ANKIB1, ANKLE2, ANKRD13D, ANKRD17, ANKS1A, ANKZF1, ANLN, ANO6, AP3D1, APBA3, APBB2, APC, APPL1, ARAF, ARAP1, ARAP3, ARFGAP1, ARFGAP2, ARFGEF1, ARFGEF2, ARFIP1, ARGLU1, ARHGAP1, ARHGAP12, ARHGAP17, ARHGAP18, ARHGAP21, ARHGAP29, ARHGAP31, ARHGAP32, ARHGAP35, ARHGAP39, ARHGAP4, ARHGAP45, ARHGAP5, ARHGEF10, ARHGEF11, ARHGEF12, ARHGEF16, ARHGEF17, ARHGEF18, ARHGEF2, ARHGEF26, ARHGEF5, ARHGEF7, ARID1A, ARID4B, ARK2N, ARMCX3, ARPC1B, ARPC5L, ASAP1, ASAP2, ASAP3, ASF1B, ASMTL, ASPSCR1, ATAD2, ATF2, ATF4, ATF7IP, ATG16L1, ATG2A, ATG2B, ATG4B, ATG4C, ATG9A, ATL2, ATM, ATP11B, ATP11C, ATP13A3, ATP2B1, ATP7A, ATR, ATRIP, ATRX, ATXN2, ATXN2L, AVEN, AVL9, B4GALT1, BACC1, BAD, BAG3, BAG6, BAIAP2, BAIAP2L1, BAP1, BASP1, BAZ1A, BAZ2A, BBX, BCAM, BCAR1, BCAS3, BCKDHA, BCKDK, BCL2L13, BCL7B, BCL7C, BCL9, BCL9L, BCLAF1, BCLAF3, BCR, BET1, BET1L, BICD2, BIN1, BMP2K, BMS1, BOD1L1, BOLA1, BRAF, BRAT1, BRCA1, BRD2, BRD4, BRD9, BRF1, BRPF1, BRSK2, BUD13, C11orf52, C12orf43, C19orf33, C1orf116, C1orf174, C1orf226, C1orf35, C2CD2, C2CD2L, C2CD5, C8orf33, C9orf78, CAAP1, CABIN1, CABLES2, CAD, CALD1, CALU, CAMK2D, CAMKK2, CAMSAP1, CAMSAP2, CAMSAP3, CANX, CAP1, CAP2, CAPZB, CARHSP1, CARMIL1, CARS2, CASKIN2, CAST, CAV1, CAV2, CAVIN1, CAVIN2, CBX3, CBX5, CBX8, CBY1, CCAR2, CCDC120, CCDC158, CCDC43, CCDC6, CCDC85C, CCDC86, CCDC88A, CCDC88C, CCDC9, CCDC92, CCDC93, CCDC9B, CCM2, CCNB2, CCNK, CCNL1, CCNL2, CCNT2, CCNY, CCNYL1, CD2AP, CD2BP2, CD44, CDC23, CDC25B, CDC25C, CDC37, CDC40, CDC42BPB, CDC42BPG, CDC42EP1, CDC42EP2, CDC42EP3, CDC42EP4, CDC5L, CDC6, CDCA3, CDCA5, CDCA8, CDH11, CDK11A, CDK11B, CDK12, CDK13, CDK16, CDK17, CDK18, CDK9, CDR2, CDS2, CDYL, CEBPB, CEBPZ, CENPB, CENPC, CENPF, CENPU, CEP131, CEP135, CEP152, CEP170, CEP170B, CEP250, CEP43, CEP55, CEP57, CEP72, CEP76, CEP89, CERT1, CETN2, CFL1, CGN, CHAF1A, CHAF1B, CHAMP1, CHCHD3, CHD1, CHD4, CHD8, CHEK2, CHERP, CHLSN, CHMP3, CHTF18, CIAPIN1, CIC, CIT, CLASP1, CLASP2, CLASRP, CLCC1, CLCN7, CLDN12, CLDN23, CLINT1, CLIP1, CLIP2, CLK2, CLK3, CLMN, CLNS1A, CLSPN, CLTA, CLTC, CMTR1, CNKSR1, CNNM3, CNOT12, CNOT2, CNOT4, CNP, COASY, COBL, COBLL1, COG1, COG4, COIL, COL17A1, COPA, COPB2, COPE, CPSF1, CPSF4, CPSF6, CPSF7, CRK, CRKL, CRTC1, CRTC2, CRTC3, CRYBG3, CSDE1, CSNK1D, CSNK2B, CSPP1, CSRP1, CSTF2, CSTF2T, CSTF3, CTDP1, CTDSPL2, CTNNA1, CTNNB1, CTNND1, CTPS1, CTR9, CTTN, CTTNBP2NL, CUL4A, CUL4B, CUX1, CWC25, CWF19L2, CX3CL1, CXADR, CYBC1, CYLD, DAB2IP, DAG1, DAP, DAPK3, DAPP1, DARS1, DAXX, DBN1, DBNL, DCAF5, DCAF8, DCBLD1, DCBLD2, DCK, DCP1A, DCTPP1, DCUN1D5, DDHD1, DDI2, DDX1, DDX10, DDX20, DDX24, DDX39A, DDX3X, DDX41, DDX42, DDX46, DDX54, DEK, DENND4A, DENND4C, DENND5A, DEPDC1B, DEPDC5, DFFA, DGCR8, DHX57, DHX9, DIAPH1, DIDO1, DIP2B, DIS3L2, DKC1, DLG1, DLG5, DLGAP4, DLGAP5, DMAP1, DMXL1, DMXL2, DNAH6, DNAJA2, DNAJC5, DNLZ, DNM1L, DNM2, DNMBP, DNPH1, DNTTIP2, DOCK11, DOCK5, DOCK6, DOCK7, DOCK9, DPM1, DPYSL2, DPYSL3, DSC2, DSG2, DSN1, DSP, DST, DSTN, DTL, DTX3L, DUS3L, DVL2, DVL3, DYNC1H1, DYNC1LI1, DYNC1LI2, DYRK1A, DZIP3, EAF1, EBAG9, ECT2, EDC3, EDC4, EEF1AKMT1, EEF1AKMT2, EEF1D, EEF2, EEF2K, EEIG1, EFHD2, EFR3A, EGFR, EGLN1, EHBP1, EHBP1L1, EHD1, EHD2, EHD4, EIF2A, EIF2AK1, EIF2AK3, EIF2S2, EIF3B, EIF3G, EIF3J, EIF3K, EIF4A3, EIF4B, EIF4EBP1, EIF4EBP2, EIF4ENIF1, EIF4G1, EIF4G2, EIF4G3, EIF4H, EIF5B, EIF6, ELAC2, ELAVL1, ELFN2, ELK3, ELL, ELP2, EMD, EML4, EMSY, ENAH, ENO1, ENSA, ENTR1, EP300, EP400, EPB41, EPB41L1, EPB41L2, EPG5, EPHA1, EPHA2, EPN1, EPPK1, EPRS1, EPS15, EPS15L1, EPS8, EPS8L1, EPS8L2, ERBB2, ERBB3, ERBIN, ERCC5, ERCC6, ERCC6L, ERRFI1, ESCO2, ESF1, ESYT1, ESYT2, ETV6, EVA1A, EVL, EXOC1, EXOC7, EXPH5, EZH2, F11R, F2RL1, FAF1, FAM114A2, FAM117A, FAM117B, FAM120A, FAM13A, FAM169A, FAM174C, FAM193A, FAM53B, FAM53C, FAM76B, FAM91A1, FARP2, FAS, FASN, FASTKD4, FBL, FBXO4, FCHO2, FDX1, FERMT1, FERMT2, FHOD1, FHOD3, FILIP1L, FIP1L1, FKBP15, FLII, FLNA, FLNB, FLNC, FLYWCH2, FMNL2, FN1, FNBP1, FNBP1L, FNBP4, FNDC3B, FNTB, FOSL1, FOSL2, FOXA2, FOXK1, FOXO3, FOXP1, FRMD5, FRMD6, FRYL, FSCN1, FTH1, FTSJ1, FTSJ3, FUBP1, FUBP3, FUNDC1, FXR1, FXR2, FYRD1, FYTTD1, G3BP1, G3BP2, GAB1, GAPVD1, GAS2L1, GATAD2A, GATAD2B, GBF1, GCC1, GFPT1, GFPT2, GIGYF2, GIPC1, GIT1, GIT2, GLCCI1, GLI3, GMIP, GOLGA1, GOLGA3, GOLGA4, GOLGA5, GOLGB1, GORASP2, GPATCH8, GPBP1L1, GPHN, GPN1, GPRC5A, GPS1, GPSM1, GPSM2, GRAMD2B, GRB10, GRB7, GRIN3B, GRIP1, GRIPAP1, GRK2, GSK3A, GSK3B, GTF2F1, GTF2I, GTF3C1, GTF3C2, GTF3C3, GTF3C6, GTPBP1, GTSE1, GULP1, GZF1, H1-3, H1-4, H1-5, HABP4, HACD3, HARS2, HAT1, HBS1L, HCFC1, HDAC1, HDAC2, HDAC4, HDAC7, HDGF, HDGFL2, HEATR3, HEATR6, HECTD1, HELZ, HELZ2, HERC1, HERC2, HES1, HEXIM2, HID1, HIRIP3, HJURP, HLA-A, HLA-C, HMG20A, HMGA1, HMGCS1, HMGXB4, HMMR, HMOX1, HNRNPA1, HNRNPA2B1, HNRNPA3, HNRNPDL, HNRNPK, HNRNPU, HNRNPUL1, HNRNPUL2, HOMER3, HPRT1, HPS4, HRH1, HSF1, HSPA4, HSPA8, HSPB1, HSPB6, HSPBP1, HSPD1, HSPH1, HTT, HUWE1, IARS1, IBTK, ICAM1, ICE1, IFI16, IFIT3, IGF2BP2, IGF2R, IKBKG, IL1RAP, ILF3, ILKAP, ILRUN, IMPDH2, INCENP, INF2, INO80B, INPP5F, INPPL1, INTS10, INTS12, INTS3, IPO5, IQGAP1, IQGAP3, IQSEC1, IRAK1, IRF2BP1, IRF2BP2, IRF2BPL, IRS1, IRS2, ISCU, ITGA5, ITGB4, ITPR3, ITPRID2, ITSN2, JCAD, JMJD1C, JMY, JPH1, JPT1, JUN, JUP, KALRN, KANK2, KAT8, KCNQ1, KCTD12, KCTD3, KDF1, KDM1A, KDM1B, KDM2A, KDM3B, KDM5A, KDM5C, KGD4, KHDRBS1, KHNYN, KHSRP, KIAA0930, KIAA1143, KIAA1217, KIAA1671, KIDINS220, KIF11, KIF13B, KIF16B, KIF1B, KIF21A, KIF23, KIF2A, KIF3A, KIF4A, KIRREL1, KLC1, KLC2, KLC3, KLC4, KLF16, KLF3, KLHL22, KMT2A, KMT2C, KMT2D, KNOP1, KPNA2, KPNA4, KRI1, KRT18, KRTCAP3, KSR1, KTN1, L3MBTL2, LAD1, LAMTOR1, LARP1, LARP4, LARP4B, LARP6, LAS1L, LASP1, LBH, LDB1, LDHA, LEMD2, LEMD3, LENG1, LIG1, LIG3, LIMA1, LIMCH1, LIMD1, LIMK1, LIN54, LMNA, LMNB1, LMNB2, LMO7, LPAR2, LPIN1, LPIN2, LRBA, LRCH3, LRCH4, LRFN4, LRRC47, LRRFIP1, LRRFIP2, LRWD1, LSG1, LSM12, LSM14A, LSM8, LSR, LTV1, LUC7L2, LUZP1, LYN, LYSMD3, LYST, LZTS2, MACC1, MACF1, MAD1L1, MADD, MAGED2, MAGI3, MAP1A, MAP1B, MAP1S, MAP2K1, MAP2K2, MAP2K3, MAP2K4, MAP3K11, MAP3K2, MAP3K20, MAP3K21, MAP3K4, MAP3K5, MAP3K6, MAP3K7, MAP4, MAP4K3, MAP4K4, MAP7, MAP7D1, MAP7D3, MAPK1, MAPK14, MAPK1IP1L, MAPK3, MAPK8IP3, MAPKAP1, MAPKBP1, MAPT, MARCKS, MARCKSL1, MARF1, MARK2, MARK3, MARVELD2, MAST2, MAST4, MASTL, MATR3, MAVS, MB21D2, MBD1, MBD3, MBOAT7, MBP, MCC, MCL1, MCM2, MCM3, MCM3AP, MCM4, MCM6, MCMBP, MCRIP1, MCRS1, MDC1, MDH1, MECOM, MED1, MED13, MED13L, MED19, MED24, MELK, MEPCE, MET, METTL1, METTL16, METTL3, MEX3D, MFAP1, MFF, MGA, MGRN1, MIA3, MIB2, MICAL1, MICAL3, MICALL1, MICALL2, MICU2, MIDEAS, MIEF1, MIER1, MIGA2, MINDY1, MINK1, MIOS, MISP, MITF, MKI67, MKNK2, MLF2, MLLT10, MLLT3, MLPH, MLXIP, MMS19, MON1A, MON1B, MORC2, MORC3, MOV10, MPHOSPH10, MPLKIP, MPP1, MPRIP, MRE11, MREG, MRGBP, MRTFB, MSH6, MSL1, MSL3, MST1R, MTA1, MTA2, MTCH1, MTCL2, MTDH, MTFR1, MTFR1L, MTM1, MTMR1, MTMR10, MTMR12, MTMR2, MTMR3, MTMR6, MTOR, MTRR, MTSS2, MTUS1, MVB12A, MVD, MVP, MYADM, MYBBP1A, MYCBP2, MYEF2, MYG1, MYH10, MYL6, MYO18A, MYO1E, MYO5A, MYO5B, MYO6, MYO9B, MYOF, MYSM1, N4BP1, NAA10, NAA30, NACA, NACC1, NADK, NAP1L4, NASP, NAV1, NAV2, NBEAL2, NBN, NCAPD2, NCAPD3, NCAPG, NCAPH, NCAPH2, NCBP1, NCBP3, NCK1, NCKAP5L, NCOA2, NCOA3, NCOA5, NCOR1, NCOR2, NDE1, NDRG1, NDRG2, NDRG3, NECTIN1, NEDD1, NEDD4, NEDD4L, NEK1, NEK9, NELFA, NELFB, NELFE, NES, NEXN, NF1, NF2, NFAT5, NFATC2, NFATC2IP, NFIA, NFIB, NFIC, NFIX, NFKB1, NFRKB, NFX1, NFYA, NHERF1, NHS, NHSL1, NHSL3, NIBAN1, NIBAN2, NIFK, NIPBL, NISCH, NKAP, NKTR, NKX2-1, NMNAT1, NOAZFP, NOB1, NOC2L, NOL8, NOLC1, NOM1, NONO, NOP2, NOP56, NOP58, NOS1AP, NOSIP, NOTCH2, NPAT, NPM1, NPM3, NR2C2, NR3C1, NRBP1, NRDC, NSFL1C, NSL1, NSRP1, NSUN2, NT5C2, NTHL1, NUCKS1, NUCLEOLIN, NUDCD3, NUDT9, NUF2, NUFIP2, NUMA1, NUMB, NUP107, NUP153, NUP155, NUP160, NUP188, NUP214, NUP35, NUP50, NUP88, NUP93, NUP98, OBSL1, OCIAD1, OCLN, OGA, OGFR, ORAI2, ORC2, OSBP, OSBPL10, OSBPL11, OSBPL3, OSBPL6, OSBPL8, OSMR, OTUB1, OTUD4, OTUD5, OTUD7A, OXSR1, PA2G4, PABIR1, PABIR2, PABPN1, PACC1, PACS1, PACSIN3, PAFAH1B1, PAFAH1B2, PAG1, PAGR1, PAICS, PAK1, PAK2, PAK4, PAK6, PALLD, PALM2AKAP2, PANK2, PAPOLA, PARD3, PARD6B, PARG, PARN, PARP10, PARP12, PARP4, PARVA, PATL1, PAXX, PBK, PBRM1, PBX2, PCBP1, PCBP2, PCDH1, PCDH7, PCF11, PCIF1, PCM1, PCNP, PCYT1A, PDAP1, PDCD4, PDE12, PDE5A, PDE7A, PDE8A, PDHA1, PDIA6, PDLIM1, PDLIM2, PDLIM4, PDLIM5, PDLIM7, PDS5A, PDS5B, PDZD8, PEA15, PEAK1, PEBP1, PEG10, PELP1, PEX14, PFAS, PFKFB2, PFKP, PGAM1, PGK1, PGM1, PGM2, PGM2L1, PGM3, PGRMC2, PHACTR2, PHACTR4, PHB2, PHC3, PHF14, PHF3, PHF6, PHF8, PHIP, PHKA2, PHKB, PHLDA2, PHLDB1, PHLDB2, PHRF1, PI4K2A, PI4KA, PI4KB, PIAS2, PIK3C2A, PIKFYVE, PIP4K2B, PITPNM1, PITPNM3, PJA1, PJA2, PKM, PKN1, PKN2, PKP2, PKP3, PKP4, PLEC, PLEK2, PLEKHA1, PLEKHA2, PLEKHA3, PLEKHA5, PLEKHA7, PLEKHG3, PLEKHG4, PLEKHM2, PLEKHN1, PLEKHO2, PLIN3, PLS3, PML, PNISR, PNKP, PNN, PNPLA2, POGZ, POLE4, POLR1F, POLR1G, POLR2A, POP1, POU2F1, PPA2, PPFIA1, PPFIBP1, PPHLN1, PPIG, PPIL4, PPIP5K1, PPL, PPM1H, PPME1, PPP1R10, PPP1R12A, PPP1R12B, PPP1R12C, PPP1R13B, PPP1R13L, PPP1R14B, PPP1R35, PPP1R9A, PPP1R9B, PPP2R3A, PPP2R5D, PPP4R2, PPP4R3A, PPP4R3B, PPP6R1, PPP6R3, PRAG1, PRCC, PRICKLE2, PRKAA1, PRKAB1, PRKAB2, PRKACA, PRKAG2, PRKAR1A, PRKAR1B, PRKAR2A, PRKCA, PRKCD, PRKCI, PRKD1, PRKD2, PRKDC, PRKRA, PROM2, PROSER2, PRP4K, PRPF38B, PRPF40B, PRPSAP2, PRR11, PRR14L, PRRC2A, PRRC2B, PRRC2C, PSD3, PSD4, PSEN1, PSMC3, PSMD1, PSMD2, PSME2, PSME3, PSMF1, PTDSS1, PTGES3, PTK2B, PTPN11, PTPN12, PTPN13, PTPN14, PTPN2, PTPN23, PTPN3, PTPN6, PTPRK, PUM1, PUM2, PURB, PXN, PYGO2, R3HDM1, R3HDM2, RAB11FIP1, RAB11FIP5, RAB12, RAB3GAP1, RAB6A, RABEP1, RABEP2, RABGEF1, RABGGTB, RACGAP1, RAD21, RAD23A, RAD23B, RAD50, RAD9A, RADIL, RAF1, RAI1, RAI14, RALBP1, RALGAPA1, RALGPS2, RALY, RAMAC, RANBP1, RANBP2, RANBP3, RANGAP1, RAP1GAP, RAPGEF2, RAPGEF6, RAPH1, RASAL2, RASIP1, RAVER1, RB1, RB1CC1, RBBP6, RBL1, RBL2, RBM12, RBM12B, RBM14, RBM15, RBM15B, RBM17, RBM23, RBM25, RBM26, RBM33, RBM39, RBM4, RBM6, RBMS2, RBMX, RBSN, RCC1, REEP3, REEP4, RELCH, RELL1, REPS1, RESF1, RETREG2, RETREG3, REXO1, RFFL, RFX7, RGL3, RGS12, RGS3, RHBDF2, RIC1, RIC8A, RICTOR, RIF1, RIMS2, RIN1, RIN2, RING1, RIOK2, RIPK2, RLF, RMDN3, RNF113A, RNF123, RNF14, RNF19A, RNF20, RNF213, RNF31, RO60, ROCK1, RPAP1, RPGR, RPL12, RPL14, RPL18A, RPL23A, RPL31, RPL4, RPL5, RPLP2, RPP25, RPRD1A, RPRD1B, RPRD2, RPS2, RPS3, RPS6, RPS6KA1, RPS6KA3, RPS6KA4, RPS6KB2, RPS6KC1, RPSA, RPTOR, RPUSD2, RRAGC, RRAS2, RRBP1, RREB1, RRM2, RRP1B, RRP8, RSBN1L, RSF1, RSL1D1, RSRC2, RTKN, RTN3, RTN4, RUBCN, RUNX1, S100A6, SAAL1, SACK1G, SACK1H, SAFB, SAMD1, SAMD4B, SAMHD1, SAP30, SAP30L, SASH1, SCAF1, SCAF11, SCAF4, SCAF8, SCAMP3, SCEL, SCFD1, SCHIP1, SCLT1, SCML2, SCRIB, SCRN2, SCYL1, SDAD1, SDCBP, SDE2, SEC16A, SEC22B, SEC31A, SEC61B, SEL1L, SEMA4B, SEMA4C, SENP3, SERBP1, SET, SETD1A, SETD2, SETDB1, SF1, SF3A1, SF3B1, SF3B2, SFSWAP, SGPP1, SH2B1, SH2D3A, SH3BP1, SH3BP4, SH3BP5L, SH3GL1, SH3KBP1, SH3PXD2A, SH3PXD2B, SHARPIN, SHB, SHC1, SHCBP1, SHROOM1, SHROOM2, SHROOM3, SHTN1, SIK3, SIN3A, SIPA1, SIPA1L1, SIPA1L2, SIRT1, SIRT2, SKA3, SKIC2, SLAIN2, SLC12A7, SLC16A3, SLC20A1, SLC20A2, SLC26A2, SLC26A6, SLC35H1, SLC38A1, SLC38A2, SLC39A10, SLC39A3, SLC39A6, SLC43A2, SLC44A2, SLC4A1AP, SLC4A2, SLC4A4, SLC4A7, SLC9A1, SLCO4A1, SLFN13, SLITRK6, SLK, SLTM, SLX4, SMAD2, SMAP2, SMARCA4, SMARCA5, SMARCAD1, SMARCC1, SMARCC2, SMARCD2, SMC4, SMCR8, SMG1, SMG6, SMG7, SMG9, SMN1, SMPD4, SNAP23, SNAPIN, SND1, SNIP1, SNRNP70, SNRPC, SNTB2, SNUPN, SNURF, SNW1, SNX12, SNX15, SNX16, SNX17, SNX2, SNX3, SNX30, SNX5, SON, SORBS1, SORBS3, SOWAHC, SP100, SP110, SP3, SPAG1, SPAG9, SPAST, SPATA13, SPATS2L, SPECC1, SPECC1L, SPEN, SPICE1, SPINDOC, SPIRE2, SPTAN1, SPTB, SPTBN1, SQSTM1, SRA1, SRC, SRCAP, SRF, SRFBP1, SRGAP1, SRP72, SRRM1, SRRM2, SRRT, SRSF1, SRSF10, SRSF11, SRSF2, SRSF3, SRSF6, SRSF7, SRSF9, SSB, SSH3, SSR1, STAG1, STAG2, STAMBPL1, STAT1, STAT3, STAU2, STEAP3, STIM1, STIM2, STIP1, STK10, STK11, STK11IP, STK17A, STK3, STK32C, STK39, STMN1, STOML2, STRAP, STRIP1, STRIP2, STRN, STRN3, STUB1, STX10, STX17, STX6, STXBP5, SUDS3, SUFU, SUGP1, SUMO1, SUN2, SUPT16H, SUPT20H, SUPT5H, SUPT6H, SUPT7L, SVIL, SYAP1, SYF2, SYMPK, SYNC, SYNE2, SYNJ1, SYNJ2, SYNPO, SYNRG, SYTL4, SYTL5, SZRD1, TAB1, TAB2, TACC1, TACC2, TACC3, TAF1, TAF12, TAF15, TAF1C, TAF7, TANC1, TANC2, TARBP2, TASOR, TBC1D10A, TBC1D10B, TBC1D15, TBC1D22A, TBC1D25, TBC1D4, TBC1D5, TBC1D9B, TBXA2R, TCEA1, TCF12, TCF20, TCF3, TCIRG1, TCOF1, TCP11L1, TEAD1, TEPSIN, TERF2, TERF2IP, TEX2, TFAM, TFAP4, TFDP1, TFE3, TFG, TFIP11, TFPT, TGFB1I1, TGS1, THOC1, THOC2, THOP1, THRAP3, TIAM1, TICRR, TJAP1, TJP1, TJP2, TJP3, TK1, TLE1, TLE3, TLK1, TLK2, TLN1, TMCC1, TMCC3, TMEM115, TMEM131, TMEM154, TMEM201, TMEM230, TMEM238, TMEM245, TMEM40, TMEM87A, TMEM87B, TMEM94, TMF1, TMOD3, TMPO, TMX1, TNC, TNIK, TNIP1, TNK1, TNRC18, TNRC6A, TNRC6B, TNS3, TOM1L1, TOM1L2, TOMM22, TOMM70, TONSL, TOP2A, TOP2B, TOPBP1, TOR1AIP1, TOX4, TP53, TP53BP1, TP53BP2, TP53I11, TP63, TPD52, TPD52L1, TPD52L2, TPI1, TPR, TPRN, TPX2, TRA2A, TRA2B, TRAF4, TRAF7, TRAFD1, TRAPPC10, TRAPPC14, TRIM16, TRIM2, TRIM24, TRIM25, TRIM28, TRIM33, TRIM56, TRIO, TRIOBP, TRIP10, TRIP11, TRIP12, TRIP6, TRIR, TRMT1, TRPS1, TRPV2, TSC2, TSC22D4, TSLIG2, TSNAX, TSSC4, TTC28, TTC33, TTC7A, TTC7B, TTC9, TTK, TTLL12, TTYH3, TUBGCP3, TUSC2, TWF1, TXLNA, TXLNG, U2AF2, U2SURP, UBA1, UBA5, UBAP1, UBAP2L, UBE2J1, UBE2O, UBE4B, UBL7, UBQLN4, UBR1, UBR4, UBR5, UBXN1, UBXN6, UBXN7, UFD1, UGDH, UGP2, UHRF1, UIMC1, ULK1, UNC13D, UNC45A, UNG, UNK, UPF1, UPP1, URGCP, USP10, USP14, USP15, USP16, USP24, USP28, USP35, USP42, USP43, USP47, USP6NL, USP8, USP9X, UTP14A, UTP3, VAPA, VASP, VCL, VCPIP1, VDAC1, VDAC2, VIM, VIPAS39, VIRMA, VPS11, VPS13C, VPS35, VPS50, VPS51, WAC, WAPL, WARS1, WASHC2C, WASL, WBP11, WDCP, WDFY3, WDHD1, WDR11, WDR13, WDR20, WDR4, WDR44, WDR46, WDR62, WDR7, WDR70, WDR77, WIPF2, WIPI2, WIZ, WNK1, WRAP53, WWTR1, XPO4, XPO6, XRCC1, XRCC6, XRN1, XRN2, YAP1, YBX1, YBX3, YEATS2, YES1, YIPF2, YTHDC1, YTHDC2, YWHAE, YWHAZ, YY1, ZBTB10, ZBTB21, ZBTB7A, ZBTB7B, ZC3H11A, ZC3H12C, ZC3H13, ZC3H14, ZC3H15, ZC3H18, ZC3H4, ZC3H7B, ZC3HAV1, ZC3HC1, ZCCHC8, ZCRB1, ZDHHC18, ZDHHC20, ZDHHC5, ZDHHC8, ZFAND5, ZFP3, ZFP91, ZFYVE19, ZHX3, ZMYM3, ZMYM4, ZMYND8, ZNF106, ZNF148, ZNF185, ZNF280B, ZNF281, ZNF316, ZNF318, ZNF326, ZNF395, ZNF444, ZNF446, ZNF462, ZNF579, ZNF592, ZNF593, ZNF608, ZNF609, ZNF638, ZNF639, ZNF652, ZNF687, ZNF768, ZNRF2, ZRANB2, ZSCAN18, ZSWIM8, ZYX, ZZEF1
Column: MOL2-20-541-s001.xlsx-Table_S7-Unnamed_2

Paper: PMC12936426
